Paper: PMC12545831
Gene lists read by software from the paper's tables and supplementary files (Rummagene). Names were converted to human gene symbols, whatever the organism studied; row order is not kept.

Column: mmc1.pdf-0-Human_OMIM_annotationgene_name
Genes (51): ACTG1, AHCY, AP2M1, ARF1, ARPC4, ATP5F1B, ATP6V1A, CSNK2A1, EEF2, ELP3, ETF1, GNAO1, GNB1, GSK3B, H2AZ2, H2BC11, MAGOHB, MAPK1, POLR2B, POLR2L, PPP1CA, PPP1CB, PPP2CA, PPP4C, PSMC1, PSMC2, PSMC6, RAB10, RAB11A, RAN, RAP1B, RBX1, RPL11, RPL23, RPL36A, RPL38, RPS14, RPS16, RPS2, RPS23, RPS26, RPS27, RPS5, SNRPD2, UBA52, UBE2A, UBE2N, UBL5, UFM1, VCP, YWHAZ

Column: mmc1.pdf-1-HSPA5
Genes (51): ACO2, ACTR2, ACTR3, AP1M1, ARL1, CDK5, DDX39A, DDX6, DHX15, EIF4A2, ENO1, FH, GCH1, HSPA9, HSPD1, IDH3A, KRAS, MARK3, MAT2A, MYL12B, NCS1, NDUFS2, NEK7, PGK1, PPIH, PPP3CA, PRKACB, PSMA4, RAB3C, RACK1, RBBP4, RGS6, RPL10A, RPL10L, RPL12, RPL3, RPL31, RPL37A, RPL8, RPS13, RPS17, RPS3, RRM1, RTCB, SDHA, SKP1, SLC25A11, SNRPD1, SUCLG1, UBA5, UFC1

Column: mmc1.pdf-2-ATP6V1F
Genes (56): AK2, ALDH6A1, ALDH7A1, ALDOC, ARPC2, ATP6V0C, ATP6V1D, CALR, CAPZB, CCT2, CCT4, CCT5, CCT6A, CDK1, CS, CSNK1G2, CTDNEP1, DHX8, DPH3, DPYD, EIF6, ERLIN2, FAH, GMDS, GNB5, GRK3, HGD, HSPA5, MAT2A, NAA10, OGT, PDHB, PHB2, POLR2J, PPIB, PPIL3, PPP2R2D, PPP2R5E, PRKCA, PRMT1, RPL18, RPL19, RPL27, RPL35, RPLP0, RPS21, RPS4X, RPS8, RRM2, SNRPD3, SNRPG, TCP1, TMED2, UBE2V1, UGDH, WDR5

Column: mmc1.pdf-3-TPST1
Genes (53): ACO1, ARL2, ARL3, ATP6V0B, AURKA, CAT, CCT3, CDK17, CDK8, CKS1B, CTSZ, DAD1, DARS1, DNM1, ECHS1, ETFDH, FBXW11, FEN1, G6PD, GMDS, GMPPB, HPD, HSP90B1, IDH3B, ITPA, KIF17, KPNA4, LIMS1, MTR, NEDD8, OLA1, PAK5, POLR2I, PPP2R1A, PSMA5, RAB18, RPL21, RPL22, RPL26, RPS12, RPS3A, RUVBL1, SAR1B, SHMT1, SMU1, SOD2, SUCLA2, SYT1, TARS1, TOP1, TPI1, UBE2W, WWP1

Column: mmc1.pdf-4-PPIL4
Genes (53): AARS1, ACLY, AFG3L2, ATP9B, CLPP, CNIH1, CTH, CTSD, CYCS, DHPS, DHX38, DLAT, DOHH, DPYS, GRB2, GSR, IARS1, KARS1, KIF5B, LDHA, MAP1LC3A, MAPKAPK3, MCM5, NARS1, NMT2, NPR2, NUBP1, P4HB, PCCA, PCSK2, PPP5C, PRKAR1B, PRKCI, RER1, RPL35A, RPL4, RPL5, RPS6, RPS7, RUVBL2, SCP2, SDHB, SHOC2, SLC1A2, SLC35C1, SMARCD1, STXBP1, SUPT4H1, SYVN1, TIMM10, TOP2A, TPM1, UNC119B

Column: mmc1.pdf-5-MDH2
Genes (54): ABHD17C, ACAT1, ALDH18A1, ARRB1, ATAD3A, ATP6V1E1, CAPZA1, CHD4, COPS5, COPZ1, COQ2, COQ7, DDOST, DEGS2, DNAJB11, DPYS, DYNC1H1, FBXO11, FBXO45, FURIN, GALE, GCLC, GFM1, GPD1, GPN1, GRK5, GTPBP1, HARS1, JMJD6, KCNMA1, KIF3A, OGDH, OXSR1, PAK1, PARD6G, PFKFB3, PFKM, PSMA7, PTPN4, RABGGTB, RPL13, RPL7, RPSA, RSL24D1, SBDS, SLC25A20, SLC35A3, SMAD9, SPTLC2, SSU72, SUCLG2, TRAPPC2, TXNRD3, UNG

Column: mmc1.pdf-6-SMARCD1
Genes (58): ADSS1, AGPS, ARPC3, ASF1A, ATP13A1, ATP6V1G1, ATP6V1H, BCAT1, BLOC1S1, BRSK2, BYSL, CADPS, CCNY, CDK9, CHD4, CNGA3, CTDSP1, CUL5, DHX35, DPH1, EIF4E2, FYN, GALNT2, GET3, GMPS, GOT1, GYS1, HINT1, KAT5, MAP2K1, MAP2K7, MEMO1, NDUFS6, NTN1, PARK7, PCMT1, PDIA6, PDK3, PLK1, PMPCB, PRKD3, PSMA1, PSMA6, QTRT1, RAB28, RNF121, SEPHS1, SGK1, SLC25A37, SLC35D1, SPTLC1, SRPK3, STK3, SULF1, TECR, TMEM41B, UBA3, UBE2F

Column: mmc1.pdf-7-NTHL1
Genes (55): AGBL4, ARCN1, B3GAT3, B4GALT7, CANT1, CDO1, CNOT7, CORO1C, CUL3, DERL1, DGKB, DNPEP, EEF1B2, EIF3E, ENDOG, FBXL20, FLII, GALNT10, GLOD4, GLS, GNA12, GSTZ1, HMGB2, LIG1, MAP2K6, MICU1, MTFP1, MTHFR, MTO1, NBEA, NUDT8, NVL, PAICS, PARVA, PES1, PHB1, PLCB4, PPIL2, PRKCD, PSMD4, RAE1, RARS1, RASEF, RIOK1, RNASEH2A, ROCK2, RPS6KA5, SFXN5, SIRT4, SLC17A7, SLC5A7, TRAPPC3, TTLL9, UNC50, UPF1

Column: mmc1.pdf-8-GALNT1
Genes (59): ACMSD, ADIPOR1, ARL6, B3GALT6, BBS5, CANX, CLEC16A, COQ5, CPE, CPNE5, CSK, CUL1, CYB5D2, DHX37, DIS3, DTNB, EIF3D, FAHD1, FICD, GALNT11, GALNT7, HACD2, IMPA1, KMO, MOCS3, MRPL11, MTM1, MYL6, NPEPL1, NUDT9, ODC1, P4HA1, PAH, PLOD3, PPFIA2, PPP1R7, PPT1, PSMB1, PSMC3, PSMD6, PUF60, PXDN, RHOT1, RPIA, RPL24, RRS1, SH3GL3, TLL1, TOMM40, TSLIG1, TSPAN5, TXNDC9, UBE2K, UCHL5, UGCG, UPP2, VPS28, WNT5B, ZMAT2

Column: mmc1.pdf-9-DBR1
Genes (50): ABHD4, AGAP1, ARHGDIA, CLCN2, COQ4, CTR9, CUL2, DCAF11, DCPS, DHX9, DPY19L1, EIF3I, ERO1B, EXOSC4, FERMT2, GNPNAT1, HECTD1, HNF4G, IFT172, KCNC1, KLHL8, MADD, MCU, MRPS16, MTMR9, NAPRT, NDST2, NLK, NPLOC4, P4HA1, PARP1, PDCD6IP, PPEF1, PSMB5, RBBP5, RHEB, SEC13, SEH1L, SEPSECS, SLC6A2, SMC1A, SYNJ1, TAT, TBCB, TEAD1, TFB1M, TPPP2, UBE2Q2, UGCG, WNT4

Column: mmc1.pdf-10-GBA
Genes (54): AACS, ABCB6, ABHD4, ACOX1, ASAH1, ATG4A, BRAF, CDC37, CDC42BPA, CHIT1, CHKA, CNOT1, COQ6, CPSF2, CYTH3, DCLK1, DGKZ, DIS3L2, DNAJB12, DYNC2H1, EEF2K, GBF1, GINS1, GRM3, HSD17B12, IFT38, INPP5A, MCM4, MRE11, MRPL24, MRPS25, NTMT1, PGRMC1, POFUT2, PRCP, RAPGEF6, RNGTT, RPN1, SARM1, SET, SSRP1, TIMM44, TOMM20, TOR1B, TRMT1, TRMU, TTC8, USP14, VBP1, WDFY2, WDR1, XPNPEP1, ZER1, ZMPSTE24

Column: mmc1.pdf-11-CTNNA2
Genes (54): ACTR6, ADD1, AGMO, ATXN3, BRAP, CDK5RAP3, CHEK1, CHSY3, COPE, CUTC, DNAJC25, DTYMK, EIF3A, EIF3H, EIF4E, EXOC6B, GLCE, HDAC6, IFT122, IFT56, IFT57, ITPR1, MGAT1, MTX2, MYRFL, NFX1, NGLY1, NPEPPS, PDPK1, PISD, PKD2, PMPCA, PXDN, RNMT, SLC13A2, SLC19A2, SLIT2, SMC3, SPAG9, SSR2, SUPT5H, SUPT6H, TAF1, TAOK1, TMOD1, TPP2, TSR1, TXN2, VPS53, WDR19, WDR20, WIPI2, WLS, ZNF277

Column: mmc1.pdf-12-CAND1
Genes (54): ABCC5, ADAMTS9, ASH2L, ATG5, BBS4, BMPR1B, CA10, CCNC, CHEK2, CHORDC1, CLASP2, DCC, DCTN6, DCUN1D2, DHFR, DUOX2, EIF3F, EIF3G, EIF3K, EIPR1, ENTPD5, ENTPD7, EXOC5, FUT8, GABBR2, GOSR1, GRTP1, GSTO1, LAMC1, MED6, MFN2, MGAT5, MMACHC, MRPS24, MRPS5, NAALAD2, NR2F1, NSUN5, NUDT5, PAFAH2, PIK3C3, PSMB2, PTCH1, RAPGEF4, RO60, RTN4IP1, SDAD1, SLC13A2, SLC66A1, SNTB1, STAG2, TPT1, TRIM23, TTC27

Column: mmc1.pdf-13-KIF4A
Genes (55): ANKMY2, ATG2A, ATG4D, ATRN, BBOX1, BBS2, BBS7, COG4, CPSF1, CTNNB1, DAPK1, DBH, DCAF1, DDHD1, DDR2, DDX11, DNASE2, DNASE2B, EXOC1, EXOC3, EXOC4, FBLN1, GOSR2, GSTK1, HELQ, HIP1, IGF1R, LIN9, LPCAT3, LRP2, MRPS7, MRPS9, MSH4, MYCBP2, NCBP1, NLGN4Y, PAF1, PRMT7, PUS3, RCC1, ROR2, SAMM50, SGSM1, SIDT2, SLC52A3, SNX33, SOS1, STAM, TAF2, TAF5, TPK1, TSFM, TTLL12, USP7, WDR12

Column: mmc1.pdf-14-RAPSN
Genes (55): ABHD3, APH1A, AVPR1A, BECN1, BICD2, CDC73, CELSR1, CERS5, CHML, CLASP2, CRK, DBT, DPP4, EIF3M, ESS2, FAT1, FITM2, GDPGP1, GPKOW, GTPBP4, IGBP1, IMMT, ITGA8, LAMA5, LRIG3, MED18, MON2, MTRR, NCLN, PLCE1, POLE2, PPFIBP1, PSMA3, PTPRD, RCE1, RGMB, RYK, SAE1, SEC14L2, SESN3, SLC52A3, SNX17, SRP72, SYNGR1, TFIP11, TMEM135, UBR2, UBXN6, UNC5B, USP32, VAV3, VPS39, VPS51, WARS2, ZYG11B

Column: mmc1.pdf-15-NAA25
Genes (34): AMFR, ANKZF1, CERS5, CHPF, CNTNAP5, COG2, DYSF, EIF2AK4, EML2, EXOC2, EYA1, FNBP1, HSPG2, ITGA6, MACO1, MED17, MED23, MOCOS, NCSTN, NPRL3, NXF1, PAFAH1B1, PSMD14, RAB3GAP1, RBL1, SART3, SBF2, TENM2, TRIM71, TRRAP, UBXN4, VPS33B, VPS54, ZW10

Column: mmc1.pdf-16-Human_Gene_name
Genes (97): AARS2, ABCB6, ABCC5, ABHD4, ACAT1, ACOX1, ADD1, ADSS1, AFG3L2, AGPS, AK2, ALDH18A1, ALDH6A1, ALDH7A1, ALDOC, ARCN1, ARL6, ATAD3A, ATG5, ATP6V1A, AURKA, B3GALT6, B3GAT3, B4GALT7, BBS2, BBS4, BBS7, BCAT1, BICD2, BMPR1B, BRAF, CALR, CANT1, CAT, CCT5, CDC73, CDK1, CDK5, CERS5, CHEK2, CLCN2, CLPP, CNGA3, COG2, COG4, COQ2, COQ4, COQ6, COQ7, CTH, CTNNA2, CTNNB1, CUL3, CYCS, DARS1, DBH, DBT, DCPS, DDHD1, DDOST, DIS3L2, DLAT, DNM1, DPH1, DPY19L1, DPYD, DYNC1H1, DYSF, ECHS1, EEF2, EIF2AK4, ERLIN2, ETFDH, FAH, FBLN1, FERMT2, FH, G6PD, GABBR2, GALE, GARS1, GBA1, GCH1, GCLC, GMPPB, GNAO1, GNB1, GNB5, GOSR2, GOT1, GPD1, GSTZ1, GYS1, HARS2, HDAC6, HGD, HINT1

Column: mmc1.pdf-17-HNF4G
Genes (98): HPD, HSPA9, HSPD1, HSPG2, IARS1, IFT122, IFT172, IGF1R, IMPA1, ITGA6, ITPA, ITPR1, KARS1, KCNMA1, KIF4A, KIF5B, LAMA5, LAMC1, LRIG3, MAP2K1, MAPKAPK3, MAT2A, MCM4, MCM5, MDH2, MED17, MED23, MGAT1, MICU1, MMACHC, MOCOS, MRE11, MRPS16, MTHFR, MTO1, MTR, MTRR, NAA10, NCSTN, NDUFS2, NDUFS6, NGLY1, NPRL3, NR2F1, NTHL1, ODC1, OGDH, OGT, P4HB, PAFAH1B1, PAFAH2, PAH, PAK1, PARK7, PCCA, PDHB, PFKM, PHB1, PKD2, PLCB4, PLCE1, PLOD3, PMPCA, PPP1CA, PPP1CB, PPP2R1A, PPT1, PRKACB, PRKCD, PRKD3, PRMT7, PSMA6, PSMB5, PTCH1, PUF60, PXDN, RAB11A, RAB18, RAB28, RAB3GAP1, RAPSN, RARS2, RBL1, RGMB, RNASEH2A, ROR2, RPIA, RPL10L, RPL11, RPL27, RPL35A, RPS17, RPS23, RPS27, RPS7, RPSA, RRM2, RTN4IP1

Column: mmc1.pdf-18-SAR1B
Genes (52): SBDS, SCP2, SDHA, SDHB, SEPSECS, SGK1, SH3GL3, SLC17A7, SLC19A2, SLC1A2, SLC25A20, SLC35A3, SLC35C1, SLC52A3, SLC5A7, SLC6A2, SMAD9, SMC3, SOD2, SOS1, SPTLC1, SRP72, STAG2, STK3, SUCLG1, SUCLG2, SYNJ1, TAF1, TAF2, TAT, TEAD1, TECR, TENM2, TOP1, TOP2A, TPI1, TPK1, TPM1, TRMU, TSFM, TTC8, UBA5, UBE2A, UBR2, UNG, VCP, VPS33B, VPS53, WARS2, WDR19, WNT5B, ZMPSTE24
